Source: Rummagene, which extracts columns of genes from supplementary tables. Genes are given as human symbols even where the study used another organism, and not in the table's order.

Genes (74): ARID3A ATF3 BARX2 BHLHE40 CDK8 CDK9 CLOCK CREB1 CTCF E2F3 E2F7 EGR1 EHF ELF1 ETV1 FOXA1 FOXA2 GABPA GATA4 GATA6 GLI2 GLIS1 GMEB2 HDAC2 HNF4A HOXA1 HOXA6 IRF1 JUN JUND KDM4C KLF3 KLF4 KLF5 MAFF MAFK MAX MAZ MED1 MED12 MXI1 NFYA POLR2A RAD21 RBCK1 RCOR1 REST RFX5 SIN3A SMAD2 SMAD3 SMC1A SMC3 SOX2 SP1 SPI1 SPIB STAG1 SUZ12 TAF1 TAF3 TAL1 TBP TCF12 TF TFDP1 USF1 YY1 ZBTB10 ZBTB7A ZBTB7B ZNF143 ZNF280D ZNF83
Column: CNR2-7-e70087-s002.xlsx-Table_S3-Unnamed_1

Genes (73): ARID3A ATF3 BARX2 BHLHE40 CDK8 CDK9 CLOCK CREB1 CTCF E2F3 E2F7 EGR1 EHF ELF1 ETV1 FOXA1 FOXA2 GABPA GATA4 GATA6 GLI2 GLIS1 GMEB2 HDAC2 HNF4A HOXA1 HOXA6 IRF1 JUN JUND KDM4C KLF3 KLF4 KLF5 MAFF MAFK MAX MAZ MED1 MED12 MXI1 NFYA POLR2A RAD21 RBCK1 RCOR1 REST RFX5 SIN3A SMAD2 SMAD3 SMC1A SMC3 SOX2 SP1 SPI1 SPIB STAG1 SUZ12 TAF1 TAF3 TAL1 TBP TCF12 TFDP1 USF1 YY1 ZBTB10 ZBTB7A ZBTB7B ZNF143 ZNF280D ZNF83
Column: CNR2-7-e70087-s002.xlsx-Table_S4-Unnamed_2

Paper: PMC11652787
